Gene lists read by software from the paper's tables and supplementary files (Rummagene). Names were converted to human gene symbols, whatever the organism studied; row order is not kept.

Genes (94): CDK6, RXRB, PTPN1, CASP9, SMAD3, TOP2A, BCL2, PSMG1, SOD1, ADCYAP1, PLAT, MAOB, HSPB1, FOS, AHR, PARP1, PRKCB, CXCL10, ICAM1, RB1, CSF2, CRP, IL1B, ALOX5, VCAM1, GSTP1, MMP2, IGF2, IL6, MMP9, ATF2, CHEK2, PPARA, MPO, IL10, ESR2, AKT1, TGFB1, VEGFA, ODC1, CYP1A2, PTGS1, INS, MYC, PRKCA, CASP3, NQO1, ERBB2, CTSB, ESR1, IL4, TP53, KCNH2, PPARG, EGFR, RASSF1, CXCL2, ABCG2, CCL2, ADH1B, F7, CAT, CCND2, EGF, STAT3, NOS3, PLAU, TNF, TBXA2R, HTR2A, CXCL8, GAP43, HMOX1, PTEN, CCND1, NFE2L2, CYP1B1, JUN, PTGS2, ADRB1, IFNG, CASP1, IL2, CDKN1A, STAT1, IGFBP3, BIRC5, FGF2, NOS2, CASP8, ERBB3, MMP1, RELA, GSTM1
Column: ECAM2019-7870424.nxml--Gene_names
Caption: The degree of the candidate targets was also calculated and displayed in **Table 2**  Details of 94 UC-related targets of herbs via UniProtNOS2PTGS1ESR1PPARGPTGS2ESR2TOP2AKCNH2F7NOS3MAOBRELAEGFRAKT1VEGFACCND1BCL2FOSCDKN1ACASP9PLAUMMP2MMP9IL10EGFRB1TNFJUNIL-6CASP3TP53ODC1CASP8SOD1PRKCAMMP1STAT1ERBB2HMOX1CYP1A2MYCICAM1IL1BCCL2VCAM1CXCL8PRKCBBIRC5HSPB1TGFB1IL2CYP1B1PLATIFNGALOX5PTENMPOABCG2GSTP1NFE2L2NQO1PARP1AHRCXCL2CHEK2PPARACRPCXCL10RASSF1IGFBP3IGF2ERBB3GSTM1HTR2ASMAD3ADRB1CASP1ADCYAP1PSMG1IL-4ADH1BRXRBCATINSTBXA2RCTSBSTAT3CDK6FGF2ATF2CSF2GAP43PTPN1CCND2

Paper: PMC6949735
